Paper: PMC5039670
Source: Rummagene, which extracts columns of genes from supplementary tables. Genes are given as human symbols even where the study used another organism, and not in the table's order.

Column: srep34420-s1.xls-Supplementary_Table_2-Supplementary_Table_2_Colon_cancer-related_gene_list
Caption: Supplementary Tables
Genes (169): PIK3R4, CCND1, SMAD1, WNT7A, CDH1, TET3, PSMD10, ADCY9, PIK3CD, MLH3, TGFBR1, E2F4, GRB2, PSMC2, APC, WNT1, WNT3A, GNG5, PSME1, PSMC6, TGFB2, IFNGR1, RELB, TP53, GNB3, TLR9, TLR8, FHIT, LEF1, MAPK6, PIK3CA, GNG7, WNT2B, GSK3B, TBX19, ADCY3, DCC, ADCY2, PIK3R3, TLR10, ATF1, MAPK1, IFNGR2, PSME2, GNGT1, MBD4, RELA, PSMD1, TLR1, TGFBR2, PSMD8, SOS2, PSMC5, ADCY5, MAP2K1, PSMC1, PIK3C3, PSMD11, WNT9A, PSMD3, MLC1, WNT8A, NFKB1, TLR7, WNT16, MAP2K5, PSME3, NFKB2, POU5F1B, TGFB3, TLR6, ZBTB7C, GNG2, PSMD2, WNT6, BRAF, PSMC3, FOXQ1, MAP2K3, WNT10B, IFNG, PSMD14, PTEN, MMP1, WNT5B, RHPN2, H2AZ1, RAP1B, TCF7L2, LEFTY2, ERBB3, EIF3H, MAPK3, PMS2, WNT8B, MLH1, TCF4, ADCY4, EGFR, ADCY8, TGFB1, PSMD6, WNT3, PIK3R5, TCF3, PIK3C2A, VEGFA, GNG4, GNB2, GNG3, PIK3R2, PIK3C2B, TLR3, STAT3, MAP2K2, ADCY7, PSMD9, MAP2K4, GNB5, GNG11, GNGT2, CCND2, SLC9A9, TLR5, CDKN1A, UTP23, WNT4, GNB4, MSH2, ADCY6, PSMD13, MYC, TET2, STAT1, FBXW7, TLR2, TLR4, ADCY1, WNT5A, PSMD12, AXIN2, SOS1, CTNNB1, GNG8, PIK3R1, NKD1, PIK3CB, SMAD2, PSMD7, KRAS, PSMC4, WNT7B, REL, MSH3, WNT2, PIK3C2G, MSH6, TNFRSF1A, WNT10A, BCL2L1, BLM, IL6R, IL6, GNB1, RAD50, SOX9, AKT1, AXIN1, SMAD4

Column: srep34420-s1.xls-Supplementary_Table_3-Unnamed_2
Caption: Supplementary Tables
Genes (62): PIK3C3, PSMC6, GNB4, ATF1, MAP2K1, CDH1, PSME2, AXIN2, EGFR, UTP23, PSMD7, IFNGR2, PSMC5, ADCY6, MAPK6, PIK3CD, SLC9A9, WNT3, PSMC2, TLR7, GNG7, PIK3C2B, PMS2, NKD1, PSMC3, WNT7B, CCND1, PSMD13, TET2, EIF3H, CTNNB1, SOS2, PSMC1, MYC, PSMD10, TCF3, WNT10B, TET3, RAD50, PSMD14, PIK3R4, STAT1, SOX9, TLR5, PSMD3, TNFRSF1A, E2F4, TBX19, TLR1, H2AZ1, PIK3C2A, FOXQ1, MAPK1, PIK3CA, IFNGR1, SMAD4, PSMD8, SOS1, RHPN2, MSH3, TLR6, PSME1
